Paper: PMC3823883
Source: Rummagene, which extracts columns of genes from supplementary tables. Genes are given as human symbols even where the study used another organism, and not in the table's order.

Column: pone.0078648.s003.tsv--HGNC
Caption: homolog. The database identifiers of the proteins present in each dataset are provided in **Table S1**  Proteins contained in the datasets listed in Table 1 . (TSV)  Click here for additional data file
Genes (818): AASDHPPT, ABCE1, ABL1, ABRAXAS1, ABRAXAS2, ACADSB, ACTA2, ACTB, ACTBL2, ADAP2, ADIPOR1, AGK, AGPS, AHCYL2, AIFM1, AIMP2, AKAP11, ALB, ALDOA, ALKBH2, AMBRA1, AMHR2, AMOT, AMY2B, ANAPC10, ANGPT2, ANKAR, ANKRD17, ANKRD28, ANXA2, ANXA5, AP1B1, APBB1, APP, AR, ARF4, ARHGAP15, ARHGAP26, ASPH, ATAD1, ATAD3A, ATAD3B, ATG5, ATG7, ATP13A2, ATP1A1, ATP2B1, ATP2B3, ATP5F1A, ATP5F1C, ATP5MF, ATP5PO, ATP6V1G2, B2M, BABAM1, BABAM2, BACH1, BAD, BAG2, BAG5, BAX, BBS1, BCL2, BECN1, BEND3, BIRC2, BIRC3, BIRC6, BIRC7, BOLA2B, BPNT1, BRCC3, BTBD1, BTBD2, BTBD9, C11orf58, C1QBP, CAB39, CALB1, CALCOCO2, CALM1, CALM3, CALML3, CALR, CALU, CAMK2A, CAMK2G, CARD6, CASK, CASP14, CASP8, CBX1, CBX3, CCDC14, CCNA1, CCND1, CCND3, CCNE1, CCT3, CDC34, CDC37, CDC42EP2, CDC42EP3, CDC42SE1, CDIPT, CDK1, CDK4, CDK5, CDK6, CDKN1B, CEP290, CEP43, CEP55, CFHR4, CHCHD3, CHD2, CHD4, CHEK1, CHGA, CHGB, CIRBP, CKAP4, CKB, CKM, CKMT1B, CKS1B, CLPB, CLPX, CLTC, CNN3, CNTNAP2, COL25A1, COPS2, COPS3, COPS4, COPS5, COPS6, COPS7A, COPS7B, COPS8, COPS9, COXFA4L2, CPLX1, CRBN, CRISPLD2, CRKL, CRYAB, CSE1L, CSN1S1, CSN2, CSNK1D, CSNK2A1, CSNK2A2, CSNK2B, CSTB, CTNNB1, CTNND1, CTTN, CUL1, CUL2, CUL3, CUL4A, CUL4B, CUL5, CWC15, CYCS, DAP3, DAXX, DBT, DCAF1, DCAF11, DCAF4, DCD, DDA1, DDAH1, DDB2, DDX17, DDX24, DDX3X, DDX47, DDX5, DEPDC7, DIABLO, DIS3, DLG4, DLGAP5, DMTN, DMWD, DNAH1, DNAJA1, DNAJB1, DNAJC9, DNM1, DOCK7, DPYSL2, DRC4, DSG1, DSP, DTD1, DTL, DYNLL1, E2F4, E2F5, ECH1, EEF1A1, EEF1A2, EEF2, EFCAB6, EGFR, EIF1B, EIF4B, EIF4H, EIF5A, EIF6, ELAVL1, ELF4, ELK1, ELOC, EMD, ENO3, EP300, EPB41L3, EPS15, ERC2, ERCC8, EXOC1, EXOC4, FADD, FAR1, FARSB, FBLN2, FBP1, FBXO11, FBXO2, FBXO22, FBXO44, FBXO7, FBXW7, FBXW9, FEM1B, FGR, FH, FKBP8, FLG2, FLNA, FLNC, FSCN1, FTO, FUCA1, FUS, FYCO1, FYN, GABARAPL1, GAPDH, GAS2L2, GATAD2B, GCN1, GDI1, GDI2, GEMIN2, GEMIN4, GFAP, GFM1, GFM2, GMPS, GNAI1, GNAL, GNPAT, GOLGA3, GOLGA4, GOT1, GPATCH4, GPC4, GPD2, GPHN, GPN3, GPR37, GPS1, GPT2, GRB10, GRIN2B, GRK1, GRK2, GRK5, GRK6, GSDMA, GSK3B, GSTM1, GUK1, GYS1, H1-0, H1-2, H2AC1, H4C11, H4C16, HADHA, HADHB, HBA2, HCFC1, HDAC1, HDAC2, HDAC3, HDAC4, HDGF, HERC2, HERPUD1, HEXD, HIRIP3, HMOX2, HNRNPA1, HNRNPA2B1, HNRNPA3, HNRNPC, HNRNPCL1, HNRNPD, HNRNPDL, HNRNPF, HNRNPH1, HNRNPH3, HNRNPK, HNRNPM, HNRNPR, HNRNPU, HOMER1, HOXA3, HOXB9, HOXC9, HRNR, HSBP1, HSDL2, HSP90AA1, HSP90AB1, HSP90B1, HSPA1A, HSPA1B, HSPA1L, HSPA2, HSPA4, HSPA5, HSPA6, HSPA8, HSPA9, HSPB1, HSPD1, HTRA2, IARS1, IGF2BP1, IKBKE, IKBKG, IL7R, IMPDH2, INA, INHBE, IQCB1, IQGAP3, IRS4, ITGA11, JARID2, JUND, KCTD3, KIAA1191, KLHL13, KLHL15, KLHL20, KLHL22, KLHL24, KLHL42, KLHL8, KLHL9, KLK6, KRT14, KRT17, KRT4, LAMP2, LARP7, LATS1, LCORL, LDHAL6A, LIMK1, LIN37, LIN52, LIN54, LIN9, LMNA, LMNB1, LOX, LPCAT2, LRPPRC, LRR1, LRRC1, LRRC14, LRRC47, LRRK2, LTN1, MAG, MAP1B, MAP1LC3B, MAP2K6, MAP3K5, MAPK1, MAPK14, MAPK3, MAPK8, MAPK8IP1, MAPRE1, MAPT, MARCKS, MARCKSL1, MARK1, MARK2, MARK3, MATR3, MBD3, MBP, MCC, MCCC2, MCM3, MCM7, MDH1, MED12, MEF2D, MELK, MEPCE, MFN1, MFN2, MICU1, MIF, MIMS1, MRPL12, MRPL15, MRPL16, MRPL41, MRPL44, MRPL53, MRPL58, MRPL9, MRPS11, MRPS15, MRPS16, MRPS18B, MRPS21, MRPS22, MRPS23, MRPS27, MRPS28, MRPS31, MRPS7, MSR1, MT-CO3, MTA1, MTA2, MYBL1, MYBL2, MYH9, MYL11, MYL12A, MYO1C, NACA, NAP1L1, NCOR1, NDUFA10, NDUFA13, NDUFA5, NDUFB6, NDUFS2, NDUFS3, NDUFS4, NEDD8, NEFL, NEFM, NEURL4, NIPSNAP1, NPAS3, NPM1, NRDC, NSF, NSFL1C, NTPCR, NUDT3, NUP160, NUP188, NUP93, OPA1, OTUD7B, OXCT1, P3H4, P4HB, PABPC1L, PABPC3, PAFAH1B1, PAFAH1B2, PAG1, PAK3, PAK6, PARK7, PARP1, PATZ1, PBDC1, PCCA, PCCB, PCP4, PCP4L1, PDAP1, PDCD2, PDCD2L, PDHA1, PDIA4, PDIA6, PDLIM5, PEA15, PEBP1, PEX5, PFDN2, PGAM1, PGAM5, PGD, PGK1, PIAS2, PICK1, PIN1, PINK1, PIP, PITX3, PKN2, PLCG1, PLD1, PLK1, PLS3, POLR2G, PPIA, PPIB, PPM1G, PPP2CA, PPP2R1A, PPP2R1B, PPP2R2A, PPP2R2C, PPP2R2D, PPP2R5E, PPP3R1, PPP6R3, PRDX1, PRDX2, PRDX5, PRKAG1, PRKCE, PRKCI, PRKCSH, PRKDC, PRKN, PRPF19, PRPF31, PRPF6, PRRC2C, PSMA1, PSMA2, PSMA3, PSMA4, PSMA5, PSMA6, PSMA7, PSMB1, PSMB2, PSMB3, PSMB5, PSMB6, PSMB7, PSMC5, PSME3IP1, PSMF1, PTCD3, PTEN, PTK2B, PTPN11, PTPN14, PYGL, QDPR, RAB11A, RAB14, RAB18, RAB1A, RAB35, RAB3C, RAB7A, RAC1, RAD1, RAD54L2, RALA, RALY, RANBP2, RANBP9, RANGAP1, RAP1A, RBBP4, RBBP6, RBBP7, RBL2, RBM45, RBM8A, RBX1, RCN2, RFC4, RGS2, RHOT2, RNF10, RNF138, RNF41, RNH1, RNPS1, RPH3AL, RPL12, RPL13, RPL22, RPL23A, RPL26L1, RPL4, RPL6, RPL7, RPL7A, RPL8, RPLP0, RPLP1, RPLP2, RPS14, RPS16, RPS19, RPS2, RPS20, RPS25, RPS27A, RPS6, RPS8, RRBP1, RUVBL1, RUVBL2, S100A7, SAAL1, SARS2, SART1, SCRIB, SDE2, SEC16A, SEC61A1, SEC61A2, SEPTIN4, SEPTIN5, SERBP1, SERPINH1, SET, SFPQ, SFXN4, SGPL1, SH3BGRL2, SHKBP1, SHMT2, SIAH1, SIAH2, SIM2, SIN3A, SKP1, SKP2, SLC11A2, SLC1A5, SLC25A1, SLC25A11, SLC25A13, SLC25A24, SLC25A3, SLC25A4, SLC25A5, SLC4A2, SLC5A12, SLC5A3, SLC6A3, SLIRP, SLX1B, SLX4, SMN2, SNCA, SNCAIP, SNCB, SNRNP200, SOD1, SPATA24, SPNS1, SPTAN1, SPTBN1, SQOR, SQSTM1, SRP9, SRPRB, SRSF1, SRSF2, SRSF3, SRSF9, SSBP1, STOML2, STRN, STRN3, STUB1, STXBP1, SUCLG2, SVOPL, SYN1, SYNCRIP, SYNE1, SYT11, TANK, TBC1D4, TBK1, TBL1XR1, TCOF1, TCP1, TFDP1, TFDP2, TGM3, TH, THBS1, TIMM23, TK1, TLX3, TMEM33, TNFRSF14, TNIK, TNKS, TNPO3, TOMM20, TOMM70, TOR1A, TOR1AIP2, TP53, TP53BP2, TPI1, TPM1, TPM3, TPM4, TPPP, TRADD, TRAF2, TRAF6, TRAK1, TRAP1, TRIM21, TRIP13, TSNAX, TTBK2, TTLL12, TUBA1A, TUBA1B, TUBA1C, TUBA3D, TUBA4A, TUBB, TUBB1, TUBB2A, TUBB3, TUBB4B, TUBB6, TUBG1, TUFM, TWF2, TXN, UBA2, UBA5, UBASH3A, UBASH3B, UBB, UBC, UBE2D2, UBE2G1, UBE2I, UBE2J1, UBE2K, UBE2L3, UBE2L6, UBE2O, UBE2V1, UBE3B, UBR5, UBXN1, UCHL1, UCHL3, UGGT2, UIMC1, UNC45A, UNG, UPF3B, UQCRC2, USP19, USP20, USP21, USP48, USP7, UTRN, VAMP2, VAT1, VCL, VDAC1, VDAC2, VGF, VHL, VIM, VPS4A, VPS4B, WDFY3, WWP2, XIAP, XPOT, XRCC6, YBX1, YBX3, YWHAB, YWHAE, YWHAZ, ZC3H15, ZNF282, ZNF746, ZYG11B

Column: pone.0078648.s005.tsv--HGNC_Symbol
Caption: for a selection of candidates, the results for all ParkinTAP candidates are available in **Table S3**  Summary table for all ParkinTAP candidate proteins. (TSV)  Click here for additional data file
Genes (197): ABCE1, ACTA2, ACTB, ACTBL2, AGK, AGPS, AIFM1, ALB, AMOT, AMY2B, ANXA2, ATAD3A, ATAD3B, ATP2B1, ATP2B3, ATP5F1A, ATP5F1C, ATP5MF, ATP5PO, BAG2, C1QBP, CALM1, CALML3, CALR, CALU, CASP14, CBX1, CBX3, CCT3, CEP55, CHCHD3, CHGA, CHGB, CIRBP, CKAP4, CLPX, DAP3, DBT, DDX17, DDX3X, DDX47, DDX5, DNAJA1, EEF1A1, EEF1A2, EIF4B, ELAVL1, FUS, GAPDH, GOT1, GPD2, GSDMA, H1-0, H1-2, H2AC1, H4C11, HADHB, HDGF, HNRNPA1, HNRNPA2B1, HNRNPA3, HNRNPC, HNRNPCL1, HNRNPD, HNRNPDL, HNRNPF, HNRNPH1, HNRNPH3, HNRNPK, HNRNPM, HNRNPR, HNRNPU, HSDL2, HSP90AA1, HSP90AB1, HSP90B1, HSPA1A, HSPA1L, HSPA2, HSPA5, HSPA8, HSPA9, HSPD1, IGF2BP1, IMPDH2, INA, LMNA, LMNB1, LRPPRC, MARCKS, MARCKSL1, MATR3, MCCC2, MCM7, MRPL12, MRPS15, MRPS18B, MRPS22, MRPS23, MRPS27, MRPS28, MRPS31, MRPS7, MYL12A, NACA, NDUFA10, NDUFS2, NDUFS3, NDUFS4, NEFL, NEFM, NIPSNAP1, NPM1, NTPCR, OPA1, P4HB, PABPC1L, PABPC3, PCCA, PCCB, PDIA4, PDIA6, PGAM5, PIP, PRDX1, PRKCSH, PRKN, PRPF19, PRPF6, PRRC2C, PTCD3, RALY, RBM8A, RCN2, RFC4, RPL12, RPL13, RPL22, RPL23A, RPL26L1, RPL4, RPL6, RPL7, RPL7A, RPL8, RPLP0, RPS14, RPS16, RPS19, RPS2, RPS20, RPS25, RPS27A, RPS6, RPS8, RUVBL1, RUVBL2, SART1, SERBP1, SET, SFPQ, SLC25A1, SLC25A13, SLC25A24, SLC25A3, SLC25A4, SLC25A5, SNRNP200, SRSF1, SRSF2, SRSF3, SRSF9, SSBP1, STOML2, SYNCRIP, TCP1, TGM3, TOMM70, TPM1, TPM3, TPM4, TUBA1C, TUBA3D, TUBA4A, TUBB, TUBB1, TUBB4B, TUBB6, TUFM, TXN, VAT1, VGF, VIM, XRCC6, YBX3, YWHAE, ZC3H15

Column: pone.0078648.s011.tsv--gene
Caption: Endeavour results and the corresponding selection levels according to our prioritization are provided in **Table S9**  Gene prioritization results for the ParkinTAP candidates using Endeavour, including the corresponding selection levels according to our prioritization. (TSV)  Click here for additional data file
Genes (24): ATP2B1, ATP2B3, ATP5F1A, CALM3, CBX1, CCT3, EEF1A1, GAPDH, H4C3, HADHB, HSP90AA1, HSP90AB1, HSPA5, HSPA8, HSPD1, NDUFS4, OPA1, PRKN, RPL12, RPL4, RPS19, RPS27A, TUFM, YWHAE

Column: pone.0078648.s011.tsv--symbol
Genes (25): ATP2B1, ATP2B3, ATP5F1A, CALM1, CBX1, CCT3, EEF1A1, GAPDH, H4C11, HADHB, HSP90AA1, HSP90AB1, HSPA5, HSPA8, HSPD1, NDUFS4, NEFL, OPA1, PRKN, RPL12, RPL4, RPS19, RPS27A, TUFM, YWHAE

Column: pone.0078648.s004.tsv--HGNC_geneSymbol
Caption: large connected component, and only 10 do not interact with the other ParkinTAP candidates (**Table S2**)  ParkinTAP proteins that do not interact with the other candidate proteins. (TSV)  Click here for additional data file
Genes (10): ACTBL2, AMY2B, CHGA, CHGB, GOT1, GPD2, H2AC1, HSDL2, MARCKSL1, ZC3H15
